Gene lists read by software from the paper's tables and supplementary files (Rummagene). Names were converted to human gene symbols, whatever the organism studied; row order is not kept.

Genes (18): BIRC3 CSF3R CXCR4 ID3 KMT2D LRP1B MEN1 MUTYH NBN NOTCH1 PALB2 PDGFRA PHF6 RUNX1 SETD2 TCF3 TET2 WT1
Column: 12920_2022_1214_MOESM2_ESM.docx-0-gene
Caption: variants in this study are from 453 distinct cancer associated genes (see Additional file **2**)  Additional file 2. Table S2: 24 variants with discordant pathogenicity classifications between CTAP and PathOS. Table S3: Correlation analysis of variant recurrence at the gene level between PathOS and publicly available datasets from ICGC and COSMIC, using Pearson’s Correlation Coefficient and log2 scale. Figure S1: Breakdown of numbers of genes in common across each analysis group and assay. (a) all genes surveyed in amplicon assays, (b) all genes surveyed in hyb-capture assays, (c) genes containing clinically reported variants only across all assays. (d-f) Displays the genes in common between assays (amplicon and hyb-capture) by analysis type. (g-i) Displays the genes containing reported variants in common between assays by analysis types. Figure S2: A gene level comparison of consequence between PathOS and VICC. The first column shows the top 20 genes in PathOS. The top row shows the genes coloured by ONC/TSG classification and the black diamond shows the number of distinct variants seen for each gene. The oncogenes have few distinct variants while TSGs and ONC/TSGs have many variants occurring in the gene. This highlights the focal nature of oncogene mutations. The third column shows varinats seen in PathOS after removing corresponding VICC variants showing that common oncogenes appear in VICC but far fewer TSGs and ONC/TSGs. Figure S3: These graphs show compare the top 20 variant loci between PathOS and VICC. The third graph shows the top 20 variant loci in PathOS after removing matching VICC variants. The predominance of TSG genes becomes apparent. Figure S4: Breakdown of novel variants not matching public cancer variant annotation resources by analysis type (n = 2,356). Each variant is classified by functional consequence and coloured by pathogenicity level. Note the high number of somatic, missense, VUS variants. Figure S5: Breakdown of PathOS only variants not matching public cancer variant annotation resources by analysis type (somatic, haematological and germline) (n = 2,356). Each variant is classified by functional consequence and coloured by pathogenicity level and separated based on classification of oncogene or TSG. Figure S6: Barplot of somatic solid variants curated by clinical contexts with > 100 variants. CUP=cancer of unknown primary, NSCLC=non-small cell lung cancer, MEL=melanoma, OVCA=ovarian cancer, PCA=prostate cancer, CRC=colorectal cancer, TCC= urothelial carcinoma, SARC=sarcoma. Figure S7: Comparison of patient counts by gene of reported variants between in-house database (PathOS), COSMIC and ICGC for the patient clinical contexts of melanoma, colorectal and haematological malignancies. Figure S8: Variant interpretation resources are not all considered equal from a somatic variant curation perspective. Resources with higher curation offer more value than observational or computationally derived resources. Figure S9: Patie [...]

Paper: PMC8962530
